Paper: PMC12785823
Source: Rummagene, which extracts columns of genes from supplementary tables. Genes are given as human symbols even where the study used another organism, and not in the table's order.

Column: ijms-27-00422.nxml-Table_1-Unnamed_0
Genes (7): ATG16L1, SQSTM1, IL6, ATG5, GAPDH, MAP1LC3B, BECN1
